Paper: PMC2441606
Gene lists read by software from the paper's tables and supplementary files (Rummagene). Names were converted to human gene symbols, whatever the organism studied; row order is not kept.

Column: 1752-0509-2-49.nxml--Gene
Caption: used paired t-statistics to compare their relative abundance before and after selection. There were 1**4**  The hub genes identified from the shortest path network connecting significantly enriched or depleted shRNA target genesRP4-691N24.1MDFIEWSR1GM632ATP5C1 *MAGEA11ACTBATXN1SMAD3PTN
Genes (8): ACTB, ATXN1, EWSR1, MAGEA11, MDFI, PTN, SMAD3, ZNF512B
